Paper: PMC11534897
Source: Rummagene, which extracts columns of genes from supplementary tables. Genes are given as human symbols even where the study used another organism, and not in the table's order.

Column: 13577_2024_1139_MOESM2_ESM.pdf-1-Gene
Genes (16): ACACB, ACADM, ACTB, CD36, CPT1A, ELOVL5, FABP1, FASN, FGF21, KDM5D, POU5F1, SNAI2, SOX2, TWIST1, UTY, ZEB1
